Paper: PMC11959528
Gene lists read by software from the paper's tables and supplementary files (Rummagene). Names were converted to human gene symbols, whatever the organism studied; row order is not kept.

Column: SJI-101-e70021-s001.docx-0-Epigenetic_Marker
Genes (10): LCN2, GAPDH, CD8B, CD4, CBX6, MVD, LIF, PRKN, LRP5, IL17A
